Paper: PMC11033587
Source: Rummagene, which extracts columns of genes from supplementary tables. Genes are given as human symbols even where the study used another organism, and not in the table's order.

Column: BLOOD_BLD-2023-021925-mmc2.xlsx-Table_S7-Unnamed_8
Genes (184): PICALM DNAAF3 ARHGEF3 KLF9 BAK1 GAB2 RCL1 PRDX1 CLCN2 SMIM29 RGS12 P3H2 ST7L IL6ST ANKDD1A THAP9 PPARG CFDP1 EGFR PDCD5 LIF POLR2H DGKD TENT5C AK3 NRSN1 GPATCH8 LY75 AXIN1 FTO RMND5B PDE5A SMUG1 CABLES1 KCTD20 MYO9B CHST11 SUPT4H1 ST3GAL4 ADGRV1 ARHGAP42 GCKR UNK SH2B3 HVCN1 USP35 ATM WDR24 HMOX1 MPL ZMIZ1 TUBB1 ZNF367 INTS4 SCAMP1 SHB EDNRA TNFRSF13B RASSF3 ENTPD1 MFN2 EEIG1 CCDC71L ZXDA SEPTIN5 SLC35D2 CHRNE ERGIC2 CDK13 UNC13D ACTN4 CLIC4 EHD3 FADS2 ABCD3 NREP ANKS1A RYBP RSF1 DENND2B CDK6 STK38 KIAA0232 ATP2A2 HMGA1 EML6 TMEM131L DNM3 ZNF416 WNT2B CD36 SCUBE3 ATXN2 PYROXD1 GNA12 TMEM170A ATP5F1E PDIA2 ATXN3 JMJD1C PTPRF MLLT1 PRDM16 ITPR3 MECOM MYL2 FOCAD SMG6 PTPRH SCAND3 BCL2 CYP3A7 GATA2 ARHGEF11 JAG2 QKI STEAP1B TEX14 GPN1 HBZ SLC44A2 PPM1G HBS1L COPZ1 LAMP1 FABP6 CRKL USP40 TBC1D14 ITGA2B ZNF469 STON2 NUDT14 ZNF831 SLFN14 KLF4 NTRK1 NDFIP1 NAA10 LYN FANCE ABO FAR2 RCOR1 SYT5 KDM4A SF3A1 CARMIL1 CLTC GP1BA ZNF787 GCSAML ILF3 GRTP1 ZNF184 JAK2 ETS1 PCCB ETV7 RASGRP1 VMP1 ZNF444 ALDH8A1 MINK1 ZFPM2 CBL TMEM258 ZSWIM6 TNPO1 ZXDB HPDL PFN1 AKR1A1 PEAR1 EGF SIRPA PLA2R1 LRRC71 DEF6 CAPN12 CDKN2B PTP4A3 ABCC4 CXCR4

Column: BLOOD_BLD-2023-021925-mmc2.xlsx-Table_S9-Unnamed_8
Genes (7): SCAND3 FOCAD NRSN1 PCCB ZNF184 CHST11 MLLT1

Column: BLOOD_BLD-2023-021925-mmc2.xlsx-Table_S10-Unnamed_5
Genes (71): GCKR COPZ1 ILF3 NAA10 MFN2 ZNF367 CRKL GNA12 CYP3A7 SMG6 GP1BA ERGIC2 PPARG EGF TENT5C ABO SLFN14 QKI CHRNE SF3A1 ZFPM2 TNPO1 ZSWIM6 UNC13D ANKDD1A ZNF469 FAR2 BAK1 CCDC71L SLC35D2 ETS1 EHD3 ETV7 SLC44A2 SHB THAP9 ZNF444 PTPRF SEPTIN5 SH2B3 JMJD1C ABCC4 FABP6 MPL VMP1 FADS2 PTP4A3 RGS12 DNM3 MYO9B RASSF3 NDFIP1 CABLES1 PEAR1 CBL GPATCH8 CDKN2B SMUG1 SIRPA STON2 ACTN4 DENND2B ZXDA SUPT4H1 TMEM258 TBC1D14 ARHGEF3 HBS1L TEX14 RASGRP1 NREP

Column: BLOOD_BLD-2023-021925-mmc2.xlsx-Table_S12-Unnamed_6
Genes (11): DRC12 PEAR1 TRIM58 NLRX1 ETV3L LRRC71 OR11L1 ARHGEF11 CBL NTRK1 NHERF4

Column: BLOOD_BLD-2023-021925-mmc2.xlsx-Table_S15-Unnamed_7
Genes (110): DNM3 ZSWIM6 ITPR3 SMG6 CLIC4 TNNI3 P3H2 ZNF444 GRTP1 PLA2R1 ELMO1 PTPRF TNIK SLC44A2 BAK1 EBF1 CRIM1 SCAMP1 GAB2 STON2 GCSAML RASGRP1 FRYL CYP3A7 PEAR1 JMJD1C ARHGEF3 MYB TMEM258 BLTP3A SH2B3 CLSTN3 HBS1L ALDH8A1 SMUG1 STX11 CDKN2B JAK2 NREP KLF9 KCTD6 ZSCAN31 FNTB VMP1 TBC1D14 ANKDD1A FAR2 MFN2 SEMA6B KIAA0232 CHST11 HYOU1 ITGA2B CAPZA2 TBXAS1 GP1BA SLC41A1 RPH3A DGKD AXIN1 AK3 POLR2H HMGA1 RBMS2 UNC13D CRKL S1PR3 H2BC11 SLFN12L CFDP1 ARHGEF11 TEX14 CBL THAP9 HLA-G PPARG RCL1 SEPTIN5 NUDT14 ABCC4 MECOM CD36 SCAND3 MYC STEAP1B GJA1 PSTPIP1 ZMIZ1 NDFIP1 LIF CAPN12 EGF CAPZA1 GCKR AKR1A1 MYL2 CARMIL1 ENTPD1 ZFPM1 ATXN2L TNPO1 CCDC71L ZFPM2 CDK6 FLI1 KIAA1755 ATP5F1E KCTD20 RGS12 NEK4

Column: BLOOD_BLD-2023-021925-mmc2.xlsx-Table_S16-Unnamed_7
Genes (64): JMJD1C SCUBE3 MMACHC TGM2 FADS1 CAPN12 LYN RASGRP1 RPH3A CDK13 CREBRF SEC14L2 ARHGAP42 NDFIP1 ZNF787 AK3 ALDH8A1 KCTD20 WDR24 ARHGEF3 ZFPM2 FAR2 TENT5C SMG6 RCOR1 SCAMP1 SLFN12L ABCC4 ST3GAL4 PNPLA1 MLN ETS1 ATP2A2 FAM234A PRELID3B GPX5 TMEM131L UBQLN2 SYT5 CD36 EGF SHB UNC13D GP1BA TMEM116 TBC1D14 ENTPD1 N4BP3 ANKDD1A ABCD3 CBL HLA-G ZSWIM6 H2BC1 HBS1L PEAR1 JAK2 CCDC71L CYP3A7 RCL1 SH2B3 EGR2 PDE5A CARMIL1

Column: BLOOD_BLD-2023-021925-mmc2.xlsx-Table_S18-Unnamed_6
Genes (5): NTRK1 PEAR1 ARHGEF11 LRRC71 ETV3L

Column: BLOOD_BLD-2023-021925-mmc2.xlsx-Table_S19-Unnamed_7
Genes (43): ARHGEF11 FAR2 GP1BA SMG6 TUBB1 CARMIL1 TBC1D14 WT1 PLEKHO2 GATA2 ZSWIM6 RCL1 TNPO1 KIAA0232 BCL2 P3H2 CHST11 TMEM258 ENTPD1 PXT1 ZNF831 PEAR1 JMJD1C CD36 CCDC71L BAK1 CHRNE ARHGEF3 ZNF444 SEL1L JAK2 ALDH8A1 AK3 RHOC SCAMP1 TMEM225B EGF STK38 TNNI3 RASGRP1 ST3GAL4 HBS1L GPATCH8

Column: BLOOD_BLD-2023-021925-mmc2.xlsx-Table_S25-Unnamed_8
Genes (193): PXT1 LDLRAP1 TPM1 ERG BRF1 FADS2 ST3GAL5 GLS TMCC2 MRPL28 LRCH1 AXIN1 ZMIZ1 FRYL IQGAP2 BIN2 GPATCH8 HLA-DQA1 BCAS1 DNM3 HBZ CORO1C PRIM1 PECAM1 RNF145 PSD3 AFF1 U2SURP RBPMS2 FAM234A HLA-DRB1 MAN1C1 WNT2B ZFP36L1 HBM CCDC71L ACTN1 OR14A16 JMJD1C LACTBL1 NAA10 CAPN12 GMCL2 PTPRF CD9 ST3GAL4 TNPO1 KLF9 RASGRP1 DLK1 ZKSCAN3 GRTP1 DIAPH1 CPS1 HAX1 TASOR SIRPB1 PRC1 EML6 ESYT2 WDR49 EPB41 KALRN TRIM5 IGSF23 ATP5F1B CCDC12 UTP14A MTPN GP1BA ANKDD1A MAST4 UVRAG NTRK1 PTPRC SEPTIN5 PEAR1 C12orf76 HLA-F BRD3 PACSIN2 ZFPM1 ITGB3 SLC38A1 ARHGEF11 LRRC71 MKNK1 RNF103 SPIN2A KDELR2 DOCK8 XRCC2 ASAP1 FADS1 FCHO2 PTH1R SEMA7A CARMIL1 GCSAML BTBD9 STIM1 TMEM131L TENT5C FNTB NUFIP2 EHD3 TRIM58 VWF KIRREL3 NOX5 ARHGEF3 SLC17A1 DCDC2C MINK1 LBHD2 TESK2 OPRD1 FBXO34 NOS1AP RBMS2 ZNF211 FRY CAPZA2 CD36 SIRPA TBC1D14 ARPC2 CYSLTR1 TUBB1 TADA1 PFN1 CD226 PPP1R12A LUZP4 PAQR8 AFF3 MPL ARID3B SPINT2 CHRNE ZSWIM6 PDIA5 CUL4A KIF2A REEP3 KIAA0232 RGS11 ZFPM2 CAPZA1 DYNC2I1 POM121L2 CSF3 ADGRF4 SAV1 FAM13A GPX6 ELOVL7 TAOK1 EXOC3L4 ELMO1 LY75 PLEKHO2 COPZ1 PLA2R1 SMAGP ACSL5 CRKL ANKS1A ATG14 PRELID3B DENND4B SNAP29 GATAD2B PIGQ ZNF787 RASSF3 SWT1 VPS33B SRRM3 PI4KA HTT BCOR PPP4R1 SCAND3 PTGES3 ST7L SLFN14 ACTN4 RHBDL1 CHST11 FAR2 STK38 LAMP1

Column: BLOOD_BLD-2023-021925-mmc2.xlsx-Table_S26-Unnamed_8
Genes (78): FADS1 TENT5C KIAA0232 ZNF787 EML6 RNF167 JMJD1C FRYL FAR2 TPM1 DOCK8 CD36 GRTP1 CD226 ZNF184 IGSF23 PRELID2 STK38 ARHGEF11 TMCC2 PACSIN2 TAOK1 ARPC2 PRC1 IQGAP2 ADGRF4 LDLRAP1 STAT1 TRIM58 LY75-CD302 DNM3 OPRD1 SIRPB1 PIGQ CAVIN2 BIN2 ANKS1A ST3GAL4 PTPRC PI4KA EXOC3L4 ELOVL7 GPATCH8 TMEM131L RNF145 ZMIZ1 TRIM5 ARHGAP4 ZFPM2 MOV10 HTT KALRN ZFPM1 CAPZA2 ASAP1 CARMIL1 FBXO34 GPR84 GCSAML ACTN4 PTPRF WDR49 NTRK1 PEAR1 ZSWIM6 H4C5 ARHGEF3 ARID3B FIG4 GAB3 PDIA5 PAQR8 DIAPH1 MOB3C ANKDD1A FAM234A KLF8 EHD3

Column: BLOOD_BLD-2023-021925-mmc2.xlsx-Table_S27-Unnamed_7
Genes (67): PDIA5 CD226 CHURC1-FNTB DCDC2C ASAP1 CRKL LAMP1 DIAPH1 HBM PIWIL1 EXD3 PEAR1 SLC17A4 KALRN SPATA18 ARPC2 KDELR2 KLF8 EXOC3L4 ZNF787 TUBB1 DNM3 CNTN2 FBXO34 NHLRC4 SMAGP TMEM131L IQGAP2 ATP5F1B ANKDD1A KCTD20 CARMIL1 ERG EML6 FADS2 ZFPM2 ZSWIM6 TRIM58 CREB1 ARHGEF3 FRYL RASSF3 ARHGAP4 JMJD1C FAR2 EPB41 BRF1 SETD2 TENT5C PPP1R12A MINK1 GMCL2 ESYT2 OR11A1 PECAM1 DOCK8 RNF103-CHMP3 STK38L TRIM5 ST7L PACSIN2 RNF145 TNPO1 PVR MOB3C SLFN14 CD36
